Paper: PMC8310103
Source: Rummagene, which extracts columns of genes from supplementary tables. Genes are given as human symbols even where the study used another organism, and not in the table's order.

Column: viruses-13-01293.nxml--Gene
Caption: IFIH1(MDA5), IRF7, IRF9, IFIT1/2, Mx1, RSAD2, OAS, etc., were found to be significantly up-regulated (**Table 3**)  Up-regulated targets in this studyRNA-Seq (log2)MX1MX2RSAD2 (Viperin)IFIT1IFIT2IFIT3IFIT5IFITM3IFI44OAS1XOAS1YIRF7IRF9IFIH1 (MDA5)DDX58 (RIG-I)TRIM5TRIM21TRIM25ISG15ISG20
Genes (9): IFIH1, IFIT1, IFIT2, IFIT5, IFITM3, IRF7, IRF9, MX1, RSAD2

Column: viruses-13-01293.nxml--Gene_Protein
Genes (15): IFI44, IFIT1, IFIT2, IFIT3, IFIT5, IFITM3, IRF7, IRF9, ISG15, ISG20, MX1, MX2, TRIM21, TRIM25, TRIM5
